Gene lists read by software from the paper's tables and supplementary files (Rummagene). Names were converted to human gene symbols, whatever the organism studied; row order is not kept.

Genes (13): POLA1, POLB, POLD1, POLE, POLH, POLI, POLK, POLL, POLM, POLN, POLQ, REV1, REV3L
Column: v1.xml-Table_1-DNA_DAMAGE

Genes (13): APEX1, FEN1, LIG1, MBD4, MPG, NEIL1, NEIL2, NEIL3, OGG1, PNKP, SMUG1, TDG, TDP1
Column: v1.xml-Table_2-BER_STEP

Paper: PMC3389563
